Paper: PMC10291128 (part 2 of 5)
Source: Rummagene, which extracts columns of genes from supplementary tables. Genes are given as human symbols even where the study used another organism, and not in the table's order.

Column: Table_8.xlsx-Colon_Transverse-Unnamed_1
Caption: Click here for additional data file
Genes (141): POU5F1, BTN3A2, PTPN22, DXO, ZSCAN12, INPP5B, DHX16, MTG1, TAPBP, PRRC2A, TAP2, HLA-DPA1, HLA-DPB1, CDK5RAP3, HLA-A, PHTF1, TCF19, HMGN4, MAPK13, LY6G5C, PSORS1C1, LEMD2, BLTP1, SBK1, THOC5, SUOX, NELFE, HLA-DQB2, PABPC4, LST1, ABCF1, TRIM31, HLA-DMA, ATAT1, HLA-DQA2, PSORS1C2, RPS26, MAPKAPK5, PRRT1, ZSCAN26, DDX39B, MTMR3, CCDC88B, MAPK14, BTN2A1, RNF39, KLRG1, AGER, BAG6, SULT1A1, RNF5, C4A, BRD2, ITPR3, ATF6B, NFATC2IP, NOTCH4, SMARCE1, HLA-DQB1, CYP21A2, FKRP, LY6G5B, HSD17B8, TUFM, LSM2, MICA, PFKL, ZKSCAN3, HLA-C, M6PR, PSMB9, NTN5, APOM, ABT1, ALDH2, PPP1R18, NIPSNAP1, GSDMA, SKIC2, ATP23, MTMR9, HLA-DQA1, HLA-G, BTN3A1, RPP21, SGF29, VARS2, GSDMB, ABHD16A, PLEKHM1, BTN3A3, SCRN2, ATP6V1G2, GTF2H4, HLA-DOB, HLA-B, AGPAT1, KRT24, OLFML3, MICB, LAT, RPS18, POLR1H, CLEC16A, UBASH3A, ZKSCAN8, HLA-E, CCHCR1, SULT1A2, BTN2A2, UQCC2, WHR1, FUT2, TRIM39-RPP21, SF3A3, RASIP1, COL11A2, DDR1, ZNF322, CFDP1, C4B, ZNF391, MRPL10, HLA-DRB5, BAK1, ZSCAN9, PRKD2, TRIM38, PNPO, ZFP57, HLA-DRB1, FLOT1, FKBPL, PPAN, TMEM116, ZSCAN31, TRIM10, CTSH, ZSCAN23, TRIM40, HLA-F

Column: Table_8.xlsx-Esophagus_Gastroesophageal_Junc-Unnamed_1
Caption: Click here for additional data file
Genes (145): AP4B1, BTN2A2, RGS1, DHX16, C2, TUFM, RNF39, CYP21A2, ITPR3, CCDC88B, PBX2, MICA, PSORS1C2, SMARCE1, HLA-E, WHR1, RPP21, TRIM39-RPP21, C4B, ALDH2, HLA-DRB1, SH2B1, MDC1, TCF19, RNF5, H2BC15, RING1, HECTD4, HMGN4, FHL3, CTSH, HLA-DQA1, SUOX, EGFL8, MAMSTR, LST1, ZKSCAN3, ATP6V1G2, VARS2, MOG, TYK2, BAG6, ATF6B, ZSCAN26, PSMB9, FKRP, TAP1, ABHD16A, SULT1A2, ZNF391, SULT1A1, HLA-DPB1, BCAR1, RPS26, LY6G5B, HLA-DPA1, RPS18, PPP1R18, OLFML3, NIPSNAP1, OR2H2, PFKL, CSNK2B, NUPR1, HLA-C, TRIM38, TAP2, CCHCR1, RASIP1, BTN3A1, ABCF1, INPP5B, LY6G5C, BTN3A3, HLA-DRB5, HLA-DQB1, HLA-DMA, VWA7, DDX39B, CFDP1, POLR1H, NTN5, HLA-DOB, UBASH3A, MTG1, LEMD2, TMEM116, RMI2, PRKD2, HSD17B8, BLTP1, HLA-F, PNPO, LTA, H2BC12, KLRG1, TAPBP, GPANK1, HLA-DQB2, POU5F1, HLA-B, PRSS16, ATP5MF, ZNF311, ATP23, HLA-G, MTMR3, PTPN2, ZNF165, NOTCH4, ZFP57, C4A, UQCC2, PGBD1, THOC5, AGER, MICB, KRT24, ZNF322, PABPC4, VARS1, ZBTB12, CTLA4, PPP1R14B, HLA-A, CDK5RAP3, PSORS1C1, SF3A3, SGF29, GSDMA, HIPK1, HLA-DRA, BTN3A2, HLA-DQA2, SKIC2, NELFE, ZSCAN23, PGAP3, IER3, MTCH2, FKBPL, FLOT1, UTP11, DXO, ZSCAN31

Column: Table_8.xlsx-Esophagus_Mucosa-Unnamed_1
Caption: Click here for additional data file
Genes (174): PSORS1C2, KIFC1, ZNF322, CDK5RAP3, UBASH3A, GABBR1, MRPS18B, ZKSCAN3, VPS29, EIF5A, ZSCAN12, C2, LY6G5B, RNF39, CTSB, STRN4, HSPA1L, AIF1, ATP23, M6PR, WDR46, TCF19, AGER, PGAP3, FKBPL, MSH5, CSNK2B, ABT1, HLA-DQB1, UQCC2, B3GALT4, GTF2H4, PRRT1, TMEM116, BTN2A1, DDAH2, COL11A2, NOTCH2, PNPO, CLIC1, BCAR1, IER3, NTN5, HLA-B, HLA-DRB5, BTN3A1, IP6K3, PSMB9, TRIM31, WHR1, HLA-DQB2, DAP, SULT1A1, NRM, HLA-DRB1, OR2H2, HLA-DPA1, FLOT1, ATF6B, ITPR3, LY6G5C, NEMP1, HLA-DQA1, CCDC88B, HSD17B8, SCRN2, HIPK1, HSPA1B, FUT2, C4B, UBAC2, MTG1, MRPL10, BTN3A2, POLR1H, RMI2, KRT24, C4A, DHX16, ORMDL3, ZSCAN26, ABHD16A, CCHCR1, ZBTB22, MTMR3, HLA-A, PRSS16, VPS52, DDR1, MUC22, SUOX, LY6G6F, NAA25, HLA-DQA2, PFKL, SPRN, BTN3A3, MICA, VARS2, CYP21A2, RPS18, THOC5, ZSCAN23, NFKBIL1, PACSIN3, BTN2A2, SACK1E, TRIM38, HMGN4, ATP6V1G2, NOTCH4, ZSCAN31, SGF29, PABPC4, ZNF165, SLC44A4, PTPN22, LY6G6D, BAK1, NIPSNAP1, SH2B1, LST1, TUFM, HLA-E, ALDH2, RASGRP1, SMARCE1, DAXX, ABCF1, PSORS1C1, HLA-DMA, RPS26, ZGLP1, RASIP1, KLRG1, ROR1, FKRP, H2BC12, ZFP57, CLN3, NFATC2IP, TAPBP, SULT1A2, BAG6, LY6G6C, LEMD2, DXO, IKZF4, MUC21, PHC1, SKIC2, PHTF1, EEF1AKMT3, GPANK1, POU5F1, HLA-DPB1, MAPK13, SFTA2, HLA-F, ZNF391, HLA-G, OLFML3, MICB, TAP2, IZUMO1, MUCL3, MPIG6B, TRIM27, HLA-C, HLA-DOB, RNF5, LSM2, SCAND3, DLK1

Column: Table_8.xlsx-Esophagus_Muscularis-Unnamed_1
Caption: Click here for additional data file
Genes (190): FLOT1, ATP2A2, OR2H2, DXO, LY6G6C, EGFL8, TSFM, MTG1, HLA-DQA2, ZFP57, HLA-DQB1, ATP23, LY6G5B, ZBTB12, AP4B1, PSMB9, HLA-DPA1, TRIM15, FKBPL, PSORS1C1, PSORS1C2, BTN3A3, HLA-DQB2, NUPR1, BTN2A1, NELFE, VPS29, HLA-B, CSNK2B, SULT1A2, EEF1AKMT3, RPP21, MAS1L, TUBB, RNF5, NKAPL, IER3, H2BC15, THOC5, HLA-G, TRIM10, TRIM26, GPANK1, GABBR1, PBX2, RMI2, ZSCAN31, CARMIL1, TMEM116, NTN5, LTA, TAPBP, ZGLP1, SULT1A1, DCLRE1B, ZKSCAN3, MAPKAPK5, H3C10, ABCF1, SP6, BACH2, HSPA1B, ATP5MF, PPP1R18, ZNF165, ALDH2, COL11A2, MTMR3, HLA-C, AP4M1, TRIM27, ATP6V1G2, SND1, UBASH3A, HLA-A, PRKD2, VPS52, ZNF311, PRRC2A, LST1, LAT, BRD2, TUFM, RASIP1, B3GALT4, PABPC4, HLA-E, RSBN1, AGPAT1, KRT222, BLTP1, MUCL3, HLA-DPB1, TRIM38, SKIC2, MAMSTR, SMARCE1, TRIM39-RPP21, VARS1, LRIG2, IP6K3, PRSS16, CDK5RAP3, HLA-DOB, NOTCH4, GTF2H4, CCHCR1, GSDMA, DDX39B, BTN3A2, SPNS1, HLA-F, RPS26, TAP2, GLTP, TYK2, HSD17B8, AGER, BAK1, ZSCAN23, BCAR1, ZSCAN12, SF3A3, FHL3, MICB, ITPR3, MICA, HLA-DMA, ZNF391, APOM, PSMB8, AIF1, PHF1, LSM2, RGS1, ABHD16A, VARS2, RIN3, RPS18, HIPK1, BTN2A2, FKRP, TCF19, PHTF1, HLA-DQA1, WDR46, RING1, BMP8A, DHX16, BTN3A1, RIPOR2, MRPL10, CYP21A2, HMGN4, LY6G5C, POLR1H, PGAP3, C4B, RNF39, SH2B1, HLA-DRB5, ZSCAN26, INPP5B, KLRG1, ZNF322, H2BC12, MOG, LEMD2, OLFML3, NRM, IFT81, H4C9, SBK1, ZBTB22, AKAP11, SGF29, PFKL, POU5F1, DDR1, HLA-DRB1, C4A, HLA-DRA, TAP1, WHR1, NIPSNAP1, MDC1, SUOX, ATF6B, H3C6, BAG6

Column: Table_8.xlsx-Heart_Atrial_Appendage-Unnamed_1
Caption: Click here for additional data file
Genes (145): PSORS1C2, FKRP, LY6G5B, ATP23, BTN3A3, RXRB, BTN3A1, C4A, LEMD2, ABHD16A, MICB, ZNF322, RPS18, ZFP57, ZKSCAN3, HLA-C, SMARCE1, RNF39, KLRG1, CENPW, TAPBP, SH2B1, PPP1R1B, MTG1, ACAD10, UTP11, HMGN4, HLA-F, BTN2A1, BAK1, COLEC10, SF3A3, MAMSTR, H2BC15, ZNF391, MOG, PGAP3, CYP21A2, AGER, HLA-DOA, RASIP1, MYL2, CDK5RAP3, CDC37, FUT2, PRSS16, RNLS, DDR1, GTF2H4, FLOT1, SPRN, VARS2, MICA, ABT1, CTSH, UBASH3A, RMI2, TAP1, ICAM5, RNF5, ERBB2, UQCC2, DDAH2, SULT1A1, ZSCAN31, MTMR9, HLA-DRB5, FHL3, NRM, HLA-DQB2, FDFT1, ZNF165, MDK, ATF6B, HLA-A, TAP2, TRIM27, DXO, SUOX, ZSCAN23, PRKD2, WHR1, DDX39B, DHX16, HSD17B8, GSDMA, HLA-DPA1, OLFML3, HLA-DRB1, RAB5B, PSMB9, POLR1H, RASGRP1, PPP1R11, C4B, WDR46, ALDH2, AP4B1, HLA-DQB1, TMEM116, SP6, TSFM, SKIC2, PNPO, HLA-E, PPP1R14B, TCF19, NOTCH4, ZSCAN12, ABCF1, VWA7, MRPL10, SULT1A2, BTN2A2, HLA-DMA, NIPSNAP1, MAGI3, SCRN2, CCHCR1, NCR3, APOM, BAG6, BTN3A2, GABBR1, B3GALT4, ZSCAN26, UQCR10, NEIL2, IZUMO1, MTMR3, PFKL, BLTP1, HLA-DQA1, EEF1AKMT3, CSNK2B, HLA-B, PSORS1C1, RPS26, POU5F1, HLA-DQA2, HLA-G, IP6K3, OR2H2, ZNF311, HLA-DOB

Column: Table_8.xlsx-Heart_Left_Ventricle-Unnamed_1
Caption: Click here for additional data file
Genes (138): ZFP57, PGAP3, HMGN4, B3GALT4, ZSCAN26, OLFML3, OR2H2, PSMB9, PFKL, DXO, BTN3A2, MAMSTR, AGPAT1, HLA-DPA1, LY6G5B, AGER, HLA-G, TAP2, PPP1R18, C17orf58, BAG6, H2BC11, HLA-DRB1, FHL3, ACAD10, SP6, TCF19, HLA-DRB5, CFDP1, ABCF1, AIF1, BTN2A2, RXRB, ABT1, DDX39B, SH2B1, TRIM27, UQCR10, MTMR3, NIPSNAP1, HLA-DQA1, RNF5, H3C6, CSNK2B, GABBR1, UQCC2, PNPO, ZSCAN12, TAP1, FLOT1, ALDH2, C4B, KLRG1, H2BC6, ZSCAN31, ATF6B, FUT2, BTN2A1, RPP21, DHX16, HLA-B, NELFE, VARS2, MTF1, BMP8A, GSDMA, RPS26, GTF2H4, PSORS1C2, CDK5RAP3, ZNF322, TMEM116, WHR1, AP4B1, TRIM38, NOTCH4, LY6G5C, CCHCR1, SKIC2, LSM2, PSORS1C1, RNF39, TRIM39-RPP21, ZKSCAN3, POU5F1, MTG1, EEF1AKMT3, RAB5B, HSD17B8, HLA-A, VWA7, PRKD2, MICB, HLA-C, POLR1H, PNMT, DDR1, CDC37, HLA-DOB, ZSCAN16, HLA-DQB2, SULT1A2, ATP6V1G2, SCRN2, CTSH, CBX1, LEMD2, NCR3, ZSCAN23, ZNF165, NRM, HLA-DQA2, PPP1R14B, HLA-DQB1, SULT1A1, HLA-DMA, MAPK14, BTN3A1, TAPBP, BAK1, SMARCE1, PLEKHM1, DDAH2, MICA, IZUMO1, IER3, SUOX, COLEC10, FKRP, C4A, GPANK1, CYP21A2, HLA-DPB1, RMI2, MOG, ZNF391, RPS18, ICAM5

Column: Table_8.xlsx-Liver-Unnamed_1
Caption: Click here for additional data file
Genes (95): AKTIP, CAVIN1, HLA-DQA2, HLA-DQA1, CDK5RAP3, SCRN2, TM6SF2, RNF5, ATP13A1, PPP1R18, ABT1, HLA-DMA, ZNF391, ZSCAN23, CLEC16A, AGPAT1, LEMD2, TRIM31, JMJD7, ANPEP, CTSH, DXO, POLR1H, HLA-DRB5, PLA2G4B, VARS2, BAK1, IL27, TYK2, SPRN, SUOX, RMI2, MGA, PGM1, HLA-F, SLC17A3, ZNF322, PPM1N, SYNGR2, C4A, H4C8, ICOSLG, ATF6B, ATP5MC1, HMGN4, ZSCAN26, HLA-DOB, TMEM116, DAXX, NOTCH4, PSORS1C1, HLA-DRB1, MAN1B1, AP3S2, ZZEF1, MSH5, HLA-C, BTN3A2, C4B, MAN2C1, RBL2, TAP2, CYP21A2, DDR1, SNUPN, PRKD2, UBASH3A, CCHCR1, DHX16, BTN2A2, BTN3A1, GCDH, FKRP, HLA-G, H2BC9, ZFP57, C11orf21, TRIM10, POU5F1, PSORS1C2, LINGO1, LY6G5B, RPS18, SF3A3, MICB, HLA-DQB2, TRMT61A, PRRC2A, HLA-DQB1, RPS26, MICA, HLA-A, HLA-B, TRIM39, NOTCH2

Column: Table_8.xlsx-Lung-Unnamed_1
Caption: Click here for additional data file
Genes (169): ALDH2, HLA-DPB1, C4B, B3GALT4, HLA-DQB2, SPNS1, NELFE, PSORS1C2, POU5F1, NFATC2IP, UTP11, H2BC13, RNF5, ZBTB22, CTSH, HLA-DQB1, DAXX, PPT2, BTN2A2, ZNF322, FLOT1, MSL1, MAPKAPK5, GPANK1, CFB, PRKD2, IP6K3, PNPO, CLIC1, NUPR1, HLA-DPA1, ZSCAN31, TRIM31, NIPSNAP1, CFAP57, GTF2H4, M6PR, HPCAL4, BTN3A2, HFE, ATP6V1G2, AGER, HLA-DQA2, OR2H2, HLA-DOB, CFAP410, CCHCR1, ZSCAN16, HLA-DOA, SULT1A2, HLA-E, ABT1, H2BC12, SMARCE1, DDX39B, ORMDL3, GSDMA, BTNL2, ZNF391, SLC44A4, HLA-DQA1, WHR1, RNF39, BTN2A1, HLA-C, TAP2, PFKL, RPS18, DHX16, MUCL3, ITPR3, ABHD16A, MTMR3, MICB, LSM2, APOM, RING1, MSH5, PRRC2A, HLA-DRB5, RMI2, HECTD4, SLC17A3, RPP21, INPP5B, ZKSCAN3, THOC5, H2BC15, PSMB8, CTLA4, MUC21, ZSCAN26, ACAP1, ATP23, PNMT, IER3, PPP1R18, PSMB9, NCR3, COLEC10, SGF29, NRM, SKAP2, ZFP57, PHETA1, MAL2, DDR1, FKRP, PRRT1, BTN3A1, ZNF311, PPP1R11, LY6G6C, TUFM, RPS26, CYP21A2, ABCF1, PSORS1C1, UQCC2, HLA-G, WDR46, BAG6, SULT1A1, EEF1AKMT3, TRIM39-RPP21, DXO, HMGN4, LEMD2, VARS2, UBASH3A, MDC1, C4A, BAK1, HLA-F, TCF19, ZSCAN12, IZUMO1, TRIM27, HLA-DRB1, HSD17B8, ZSCAN23, CDK5RAP3, HLA-A, ATF6B, BTN3A3, TYK2, GSDMB, HLA-B, FHL3, CLEC16A, TAPBP, SH2B1, PABPC4, NOTCH4, SCRN2, MICA, ZBTB12, SKIC2, SUOX, CSNK2B, PRR15L, OLFML3, LY6G5C, TMEM229B, POLR1H, DDAH2, LY6G5B, AIF1, SFTA2

Column: Table_8.xlsx-Minor_Salivary_Gland-Unnamed_1
Caption: Click here for additional data file
Genes (103): PLA2G4B, ZNF322, POU5F1, C4A, KIFC2, HLA-DRB5, HLA-DQA1, RPS26, HLA-DQA2, C6orf15, BTN2A2, BTN3A2, C8orf82, PRRT1, VARS2, ALDH2, ABT1, NAGLU, PGAP3, AP3S2, RNF39, NCR3LG1, RNF5, CTSH, SNRPD2, GCDH, SULT1A2, HLA-C, CAMK1D, FUT2, TRIM27, SUOX, PABPC4, CCHCR1, PSORS1C2, UBASH3A, TRIM66, AGER, ATP13A1, INTS8, SPTBN5, ATF6B, VWA7, C4B, LY6G5B, HLA-DQB1, CCNE2, OPA3, P2RX4, ZNF251, SNUPN, TRMT61A, HLA-DRB1, SKIC2, PPT2, ZSCAN23, ARPIN, TYRO3, CWF19L1, C1GALT1, SMARCE1, FKRP, TNKS2, HLA-DOB, NTN5, JMJD7, RBL2, CALR, TUBG2, RPS18, PSMB9, KRT24, MICA, BTN3A1, EXOSC6, MICB, NDUFAF6, POLR1H, NOTCH4, LTK, ITPKA, RPL8, ZSCAN31, HLA-DQB2, TRIM38, ANPEP, ZNF517, TAP2, ACE, UQCC2, ZSCAN26, MAN2C1, PCBD1, ZFP57, FARSA, DCAF7, HLA-A, TTLL6, ZNF34, ICOSLG, CNTNAP1, CYP21A2, PSORS1C1

Column: Table_8.xlsx-Muscle_Skeletal-Unnamed_1
Caption: Click here for additional data file
Genes (183): ZNF322, MAPK14, NTN5, SCRN2, HLA-DQB2, CDK2, FLOT1, BLTP1, FKRP, BTN2A1, ZSCAN23, SFTA2, CDC37, MTMR3, PRKD2, CUX2, ATF6B, VPS52, HLA-DMB, C4B, RAD9B, CBX1, ZSCAN26, NCR3, HLA-G, AGPAT1, H2BC5, LIF, APOM, C6orf136, PABPC4, HLA-A, CFB, TMEM116, H3C10, TCF19, RING1, TRIM38, CCHCR1, RPP21, B3GALT4, IZUMO1, RNF39, AFMID, THOC5, SULT1A1, RGL2, RPS26, LST1, NOTCH2, SGF29, NRM, ZKSCAN3, BAK1, MICA, CLIC1, PSMB9, NFATC2IP, C1QTNF6, CYP21A2, PRRC2A, HLA-F, LAT, HLA-DRB5, ZBTB22, POU5F1, SLC25A37, H2BC12, PSORS1C2, H1-2, PPT2, TRIM39-RPP21, POLR1H, PSORS1C1, GTF2H4, ATP23, ABT1, SKIC2, SYT6, GABBR1, DDX39B, LSM2, RMI2, SUOX, VARS2, PGM1, TCTN1, APOBR, GDF11, HLA-DRB1, RPS18, ZNF165, TAP2, BTN3A1, BTN3A3, LY6G5C, AGER, RAB5B, EHMT2, SULT1A2, HVCN1, KLRG1, FDX2, GSDMA, PTPN11, TRIM27, RNF5, BTN2A2, PPP1CC, PHTF1, MAPKAPK5, MADD, VPS29, MICB, EEF1AKMT3, HLA-DQA1, CSNK2B, HSPA1A, DDAH2, WHR1, NOTCH4, HLA-DRA, TAP1, NKAPL, UQCC2, ZNF391, BAG6, H4C8, C4A, AP4B1, CLEC2B, MED24, MTMR9, HSD17B8, HLA-DOB, HLA-DMA, NELFE, HLA-DQA2, TAPBP, LEMD2, TSFM, WDR46, ZSCAN31, ABCF1, VWA7, TUFM, BTN3A2, RSBN1, OLFML3, NFKBIL1, ACAD10, HLA-DQB1, HSPA1B, MAMSTR, MAGI3, VARS1, GPANK1, H2BC15, DDR1, CCDC63, ZNF184, DXO, C2, ITPR3, TRIM26, LTA, ATP2A1, HLA-C, HLA-DPB1, ZKSCAN8, COPZ2, NEIL2, PBX2, HLA-B, ZSCAN12, HLA-DPA1, HMGN4, CDK5RAP3, LY6G5B, HIPK1, HLA-E, HLA-DOA, FKBP2

Column: Table_8.xlsx-Nerve_Tibial-Unnamed_1
Caption: Click here for additional data file
Genes (203): ABHD16A, RNF5, HSPA1B, NEIL2, BTNL2, SAPCD1, CENPW, GTF2H4, PGBD1, HLA-DRA, PSMB8, DDR1, DDAH2, GPANK1, LY6G5C, CAMSAP2, SCAND3, OR2H2, HLA-E, KRT24, NAA25, DHX16, ZSCAN12, IP6K3, SULT1A2, PSMB9, MICA, BTN3A3, SULT1A1, HLA-DPA1, PLEKHM1, NOTCH4, MICB, OLFML3, BRD2, BTN3A2, TRIM27, RNF39, TAP1, SKIC2, TM9SF2, SNX11, FKRP, CBX1, NELFE, HLA-DPB1, SLC25A37, UQCC2, BAG6, HLA-DQB1, CTSB, ALDH2, SACK1E, VARS1, PRSS16, DXO, RPS18, NFKBIL1, LIF, PSORS1C2, TUFM, ADCY3, HECTD4, SYNGR2, BAK1, CLEC16A, HLA-DQB2, MTMR3, TCF19, SPRN, TAPBP, ITPR3, PPT2, POU5F1, MTG1, HLA-DOB, CYP21A2, SH2B1, UBASH3A, MAGI3, THOC5, BCL2L15, SCRN2, ATAT1, EEF1AKMT3, SUOX, PPP1R11, HLA-G, ZBTB22, ZFP57, DDX39B, HSD17B8, ABT1, BMP8A, ZNF165, CFDP1, VPS52, CLIC1, H4C9, SGF29, ZSCAN9, PRKD2, PRRT1, COL11A2, ENTPD4, RPP21, BTN3A1, WHR1, PACSIN3, LRRC46, PBX2, CDK5RAP3, ATF6B, FAM216A, EHMT2, NRM, ZSCAN26, ATP23, H2BC9, AP4B1, TULP1, PSORS1C1, PABPC4, HLA-A, LY6G5B, ZSCAN23, GABBR1, ZKSCAN3, POLR1H, PRRC2A, KLRG1, SKAP1, C4B, VPS29, C6orf47, ZNF391, AGER, PNPO, AGPAT1, TYK2, HLA-C, ZKSCAN8, TMEM116, IL15RA, MDC1, HLA-DQA2, SFTA2, GSDMA, LTA, NUPR1, RMI2, M6PR, NIPSNAP1, NTN5, BTN1A1, HMGN4, B3GALT4, PTPN2, INPP5B, PPP1R18, TRIM39-RPP21, ASCC2, H2BC12, HLA-DRB1, VARS2, RIPOR2, HLA-B, WDR46, CLN3, ZNF311, MSH5, RPS26, TRIM26, IER3, HLA-F, RSBN1, MAPKAPK5, VWA7, ZGLP1, ATG13, BTN2A1, TUBB, ZNF322, MED24, C4A, ATP6V1G2, TAP2, LST1, BTN2A2, HLA-DQA1, SMARCE1, LEMD2, LSM2, ABCF1, FLOT1, TRPV4, HLA-DRB5, AIF1, UTP11, MUCL3, CCHCR1, ZSCAN31, EGFL8

Column: Table_8.xlsx-Ovary-Unnamed_1
Caption: Click here for additional data file
Genes (149): SEC61A2, GSDMB, TAPBP, AP3S2, CALR, HSD17B8, CLIC1, ZNF322, ATP6V1G2, SULT1A2, MICA, TRIM39-RPP21, NAGLU, OPA3, HLA-DQA1, C4A, CPEB3, LTBP3, DMPK, HLA-F, RBL2, ZNF34, TUBG2, PSMB9, ZFP57, RPP21, NUCB2, NTN5, HLA-C, JMJD7, ZKSCAN3, SPRN, ICOSLG, GCDH, CTSH, TAP2, HLA-DRB5, PTPN9, KIFC2, RPS26, TNKS2, PRDX2, RPL8, HLA-G, DMWD, ATP13A1, ANK1, NUPR1, HLA-DQB1, NEIL2, CYP21A2, SNF8, HSD17B1, NFAT5, AP4B1, ITPR3, ZSCAN31, JAZF1, BRD2, NUDT5, RPAP1, PSORS1C1, ZNF165, NOTCH4, HLA-A, P2RX4, SKIC2, CELF1, HOOK2, C1GALT1, SSPN, ZNF517, TCF19, HLA-DMA, TFAP2B, LINGO1, ZBTB22, TSPAN3, BTN3A1, MICB, C12orf43, ZSCAN26, VARS2, ZGLP1, BTN3A2, CHMP4B, PSMB8, SGF29, NCR3LG1, ZNF391, POLR1H, PNPO, TAP1, BTN2A2, UBASH3A, FLOT1, FARSA, KANSL1, SYCE2, RNF39, C4B, HLA-DRB1, RPS18, SH2B1, INPP5B, ERLIN1, CENPW, CCDC92, MTG1, SPPL3, FAM234A, MARCHF5, PLA2G4B, LY6G5B, EXOSC6, TTLL6, KLRG1, QPCTL, CCHCR1, RASIP1, ORMDL3, PRSS16, FHL3, HLA-DOB, BTNL2, PPP1R16A, RMI2, PSORS1C2, SF3A3, ASIP, DHX16, ZNF251, MAN2C1, TRIM38, TRIM66, GLO1, HMG20A, ZSCAN23, AGER, ABCF1, HLA-DQA2, NDUFAF6, GTF2H4, HLA-DQB2, VPS52, AKTIP, SMARCE1, TUFM, SUOX

Column: Table_8.xlsx-Pancreas-Unnamed_1
Caption: Click here for additional data file
Genes (132): PBX2, NAA25, ATP6V1G2, TUFM, SH2B1, ZSCAN26, CCHCR1, SCGN, CTSH, RPS26, PTEN, CLPS, TRIM26, SGF29, PSORS1C1, ABCF1, SOX7, NTN5, DHX16, GMNN, BTN3A2, HLA-DOB, LEMD2, PSORS1C2, ITPR3, UQCR10, LIPJ, SULT1A2, TAP2, AGER, HLA-B, DAXX, TCF19, PNPO, OLFML3, TYK2, SCAND3, HLA-C, BTN2A2, HLA-DPB1, SRPK1, BAG6, UBAC2, HLA-A, FKBPL, FUT2, BTN3A3, C4A, SH2B3, TRIM31, TAPBP, BACH2, POLR1H, RNF39, CLPSL1, VARS2, HLA-DRB1, HMGN4, KLRG1, NOTCH2, HLA-DRB5, SBK1, NOTCH4, PRKD2, HSPA1L, CSNK2B, POU5F1, FLOT1, NELFE, HLA-DOA, TAP1, HLA-F, SF3A3, APOM, PGAP3, BAK1, HLA-DQB2, HLA-G, PSMB9, DXO, C4B, RNF5, NIPSNAP1, ZBTB22, FUBP1, SULT1A1, HLA-DQA2, B3GALT4, WHR1, FHL3, RPS18, HLA-DMA, MTG1, ZNF165, PTPN22, CDK5RAP3, GTF2H4, ZNF391, H3C10, BTN3A1, LY6G5C, SCRN2, ZSCAN23, AGO4, GSDMA, MICB, UMOD, HSD17B8, UQCC2, CLPSL2, SUOX, UTP11, MICA, TRIM38, ZNF322, HLA-DQA1, RMI2, VWA7, HLA-DQB1, PGBD1, ZSCAN31, SMARCE1, ATF6B, ZKSCAN3, LY6G5B, ZFP57, MTMR3, SLC17A4, SLC44A4, SKIC2, PRRT1, IP6K3

Column: Table_8.xlsx-Pituitary-Unnamed_1
Caption: Click here for additional data file
Genes (109): FDFT1, SULT1A2, PHETA1, HLA-DQB1, ZSCAN31, CCDC88B, GABBR1, RNF5, DXO, ASCC2, ZGLP1, SYNGR2, SLC44A4, ZNF322, SCRN2, ATP6V1G2, FLOT1, MICA, CFDP1, CYP2E1, ZNF184, HLA-DRB1, SUOX, MTMR3, FKRP, CCHCR1, TNF, HLA-DRB5, ZNF165, BTN3A1, PNPO, PABPC4, HLA-DOB, NOTCH4, TAP2, IP6K3, HLA-A, VARS1, HLA-G, C2, NAA25, LY6G5C, RABEP2, DCLRE1B, RNF39, RPS18, HLA-DQB2, NTN5, MICB, C6orf15, FAM216A, SFTA2, HLA-DQA2, PSORS1C2, HLA-C, NEIL2, CYP21A2, ITPR3, POLR1H, HLA-DOA, NKAPL, RPS26, PSORS1C1, WHR1, ATP2A1, ZKSCAN3, LEMD2, SULT1A1, APOM, GPANK1, HLA-B, TRIM31, C4A, BAK1, SGF29, ZSCAN26, HMGN4, HSD17B8, POU5F1, ZSCAN9, ZSCAN23, TRIM33, HLA-DQA1, LY6G5B, TCF19, ZFP57, BTN3A3, NEFH, NFKBIL1, FUT2, VARS2, MADD, PRKD2, HLA-DMA, DHX16, BTN3A2, AGER, SKIC2, C4B, RAB5B, TUFM, BTNL2, SP2, ZNF391, BTN2A2, CTSH, PGBD1, UQCC2, RMI2

Column: Table_8.xlsx-Prostate-Unnamed_1
Caption: Click here for additional data file
Genes (97): SMARCE1, NTN5, PRSS16, LSM2, SH2B1, HLA-DRB5, HLA-DQB1, PRRT1, MICA, ITPR3, CACNB1, TCF19, RMI2, NOTCH4, ABT1, HLA-G, AGER, BTN3A2, HLA-DMA, C4A, FHL3, SF3A3, ZKSCAN3, HLA-F, TRIM39-RPP21, PPP1R18, ZSCAN12, NIPSNAP1, UBASH3A, BAG6, SULT1A2, CSNK2B, SUOX, RPS18, ZSCAN26, MICB, HMGN4, FLOT1, VARS2, BTN3A1, HLA-C, TRIM26, PGAP3, KIFC1, CTSH, CFAP57, SLC16A10, TAP2, FKRP, SKIC2, HLA-DRB1, ATP6V1G2, HSD17B8, HLA-A, RPP21, PABPC4, HLA-DQA2, POLR1H, CYP21A2, POU5F1, RNF39, LEMD2, NRM, PSORS1C1, CCHCR1, C4B, HLA-B, DDX39B, HLA-DOB, ZSCAN23, FKBPL, SULT1A1, LY6G5B, PSORS1C2, BAK1, MSH5, RPS26, MTG1, TUFM, PRKD2, HLA-DRA, HLA-DQA1, ZNF322, WHR1, RNF5, LY6G5C, ZFP57, WDR46, BTN2A2, DXO, DHX16, HLA-DQB2, C11orf21, ZSCAN31, ATF6B, TAPBP, ZNF391

Column: Table_8.xlsx-Skin_Not_Sun_Exposed_Suprapubic-Unnamed_1
Caption: Click here for additional data file
Genes (186): C1QTNF4, RNF5, HOXA6, HLA-DRA, HLA-DRB5, HOXA5, COL11A2, TRIM31, OR2H2, ATAT1, POLR1H, VPS52, SULT1A1, ERBB2, HSPA1B, HLA-B, AGER, VARS1, VWA7, SKIC2, ABCF1, HLA-DMA, TMEM170A, MAPKAPK5, GPANK1, APOM, GDF11, HLA-DQB2, NOTCH4, UQCC2, CYP21A2, OLFML3, DDX39B, S1PR5, LY6G5B, SCRN2, MICB, STRN4, ATP6V1G2, IKZF4, BTN3A3, HLA-A, H2BC15, MOG, PPP1R11, PRRC2A, UQCR10, TRIM10, GABBR1, IL15RA, POU5F1, HLA-DQA1, ZKSCAN3, TYK2, FLOT1, HLA-G, BAK1, H4C8, DXO, NFATC2IP, MRPS18B, PABPC4, RPS18, SGF29, ZBTB12, ZBTB22, TRIM27, HLA-DQA2, LSM2, EHMT2, RPS26, NTN5, LY6G5C, DHX16, TCF19, HLA-DPA1, MTMR3, PGBD1, RASGRP1, PSORS1C1, CDK5RAP3, PFKL, GTF2H4, MTG1, NRM, FUT2, MICA, FHL3, TRIM15, KLRG1, BTN3A2, TUFM, PRSS16, HLA-C, HSPA1A, ZMAT5, C6orf47, MADD, HLA-DRB1, DDAH2, HLA-DQB1, SNX11, ZSCAN9, ATF6B, SUOX, TAP1, LST1, SBK1, SULT1A2, HLA-DPB1, BAG6, HMGN4, CCHCR1, NUPR1, EEF1AKMT3, M6PR, RPS6KA4, CRHR1, HLA-E, SLC44A4, ABHD16A, CBX1, TAP2, HLA-DOB, BTN2A1, ZSCAN12, ZNF391, C6orf15, MAPK14, ZSCAN26, UBASH3A, WHR1, WDR46, BTN2A2, PA2G4, RNF39, CAMSAP2, CDSN, ZSCAN31, HECTD4, H1-5, PHTF1, PSMB9, ITPR3, ALDH2, PRRT1, VARS2, C4B, BRD2, PTPN22, MSH5, MAGI3, HSD17B8, LEMD2, BTN3A1, ZFP57, TAPBP, FKRP, RBM17, NFKBIL1, MDC1, RASIP1, SMARCE1, ZSCAN23, ZNF322, HLA-F, ATG13, C4A, LY6G6C, CSNK2B, CFB, SACK1E, ORMDL3, PNPO, NELFE, RMI2, SKAP2, HLA-DOA, ABT1, PGAP3, FKBPL, IP6K3, HOXA1, SYNGAP1, PACSIN3, MPIG6B

Column: Table_8.xlsx-Skin_Sun_Exposed_Lower_leg-Unnamed_1
Caption: Click here for additional data file
Genes (208): CLN3, HSPA1L, MYL6B, ATG13, NEU1, STRN4, TRIM31, H2AC6, ZSCAN9, DDX39B, SULT1A2, HOXA6, HLA-DPB1, CYP21A2, UQCR10, POU5F1, PNPO, DXO, TSLIG3B, HLA-DMA, BAG6, GPR183, HLA-C, BTN3A3, AIF1, C4A, HLA-DRB5, TAP2, AGER, TAPBP, CABP7, HLA-G, ZKSCAN3, MAPK13, ORMDL3, SKIC2, GNL1, ZNF322, SACK1E, RNF5, SPTBN1, NKAPL, RING1, BLTP1, SAPCD1, ANAPC7, PRRT1, SCRN2, RPS26, SNX11, WHR1, TYK2, HLA-DQB2, FNBP4, ERBB2, LIF, HLA-A, PSMB9, AIRE, KLRG1, PRSS16, ERP29, SGF29, TCF19, TMEM116, MICB, UQCC2, RPS6KA4, ATF6B, BMP8A, H4C9, MOG, ACAP1, HLA-E, ITPR3, PLEKHM1, PSORS1C2, DCLRE1B, CCHCR1, HOXA1, GSDMA, SYT6, H4C8, ZFP57, RPS18, HLA-DQA1, HLA-DRB1, HLA-F, C6orf15, CFDP1, RNF39, TRIM15, SUOX, FUT2, LY6G5C, BTN2A1, HLA-DQA2, MAMSTR, ZSCAN26, MSH5, TRIM10, MTMR3, HLA-DOA, IER3, BTN3A2, ZC3H10, BAK1, HLA-DOB, LST1, ABCF1, ALDH2, VARS2, IFT81, TRIM26, LSM2, GPANK1, ATP6V1G2, EGFL8, HOXA5, SBK1, ZSCAN23, RASIP1, HLA-B, ABT1, ATP2A1, POLR1H, ZMAT5, OR2H2, NRM, CDK5RAP3, MICA, TMEM170A, RMI2, EEF1AKMT3, M6PR, PACSIN3, PPP1R11, PGBD1, LTB, MACF1, APOM, SLC44A4, BTN3A1, MSRA, C4B, PRRC2A, HSD17B8, ZBTB22, ZNF391, C2, MAPKAPK5, H2BC12, LEMD2, PSMB8, VPS29, FAM167A, DAXX, H2BC7, MRPS18B, HLA-DQB1, FKRP, H4C5, TUFM, FLOT1, MADD, AGPAT1, EHMT2, ZSCAN12, ZSCAN31, SULT1A1, LY6G5B, BTN2A2, HFE, SMARCE1, OLFML3, PFKL, ZNF165, ATP23, VARS1, PSORS1C1, TRIM27, MDC1, CFB, HMGN4, MPIG6B, TAP1, C6orf47, VPS52, PGAP3, ABHD16A, NELFE, BCAR1, CAMSAP2, IL40, PABPC4, NOTCH4, NTN5, DHX16, CDSN, FKBPL, PPP1R14B, IP6K3, COL11A2, GTF2H4, HLA-DPA1, HLA-DRA, PBX2, RASGRP1

Column: Table_8.xlsx-Small_Intestine_Terminal_Ileum-Unnamed_1
Caption: Click here for additional data file
Genes (131): BCAR1, FUT2, ZKSCAN4, EXOSC6, NUDT5, KRI1, SNUPN, ITGB7, ZSCAN31, DXO, FARSA, UBASH3A, LY6G5C, KCNJ11, MICA, POU5F1, ARAP1, ZSCAN26, VARS2, CTSH, FHL3, KIFC2, BTN3A1, MAN2C1, GCDH, BAG6, GATAD2A, HSD17B8, HLA-C, LY6G5B, HLA-DRB1, HLA-DQB2, POLR1H, TCF19, LINGO1, SLC33A2, SMARCE1, BTN3A2, NCR3LG1, ZNF34, PSMB9, SPTBN5, TUBG2, RPAP1, ARPIN, TNKS2, MARCHF5, PLA2G4B, DOK6, RPS18, TRIM31, PTPN22, NAGLU, PSORS1C1, ATP6V1G2, HMG20A, ZNF7, SKIC2, PGAP3, MTG1, RGS19, PKDREJ, NTN5, RNF5, HLA-DQA1, ZSCAN9, NIPSNAP1, RPS26, ATP13A1, ZNF391, C4A, SYNGAP1, SCRN2, LTBP3, MOG, TAP2, ORMDL3, PRRT1, BTNL2, RPL8, NCR3, NDUFAF6, ZFP57, TCEA2, NOTCH4, HLA-G, H4C12, PRR36, SLC17A3, CALR, SF3A3, IL34, HLA-DOB, CLEC16A, HLA-DQB1, DMPK, ALDH2, HLA-DMA, SYVN1, HOOK2, HLA-DRB5, ZSCAN23, CCHCR1, AP3S2, PSORS1C2, TRIM66, LTB, TUFM, ATF6B, TP53INP1, HLA-F, AGER, ACE, SUOX, ZNF251, FKRP, SNRPD2, JMJD7, GSDMB, CYP21A2, RBL2, COMMD5, SULT1A1, ANK1, ABT1, CAMK1D, HMGN4, FLOT1, C1GALT1, ZNF322, HLA-DQA2

Column: Table_8.xlsx-Spleen-Unnamed_1
Caption: Click here for additional data file
Genes (128): ZSCAN26, FHL3, SULT1A1, CENPW, LST1, MAPK14, DOK6, MDC1, SP6, PFKL, PTPN2, FKBPL, MTMR3, ATP6V1G2, SRPK1, RASGRP1, ORMDL3, NCR3, HLA-DRB1, SKIC2, HLA-DQA1, SMARCE1, ABCF1, HLA-DQA2, SH2B1, FLOT1, LY6G5B, HLA-DPA1, TUFM, INPP5B, ZFP57, TYK2, GNL1, IER3, CDK5RAP3, HLA-G, CLIC1, ZSCAN23, BTN3A3, NIPSNAP1, BTNL2, HMGN4, HSD17B8, HLA-DPB1, HLA-DQB2, DHX16, ITPR3, NTN5, SF3A3, BLTP1, RMI2, PHETA1, MUCL3, HLA-B, PSMB9, PRKD2, BTN2A1, TNXB, NEU1, NOTCH4, ZKSCAN4, ACAP1, PGBD1, ZSCAN31, CCDC88B, BTN3A1, DAXX, SUOX, ZNF322, LEMD2, WDR46, ANAPC7, WHR1, BAK1, BAG6, PBX2, DDAH2, PSORS1C1, UQCC2, AGER, SKAP2, HLA-A, MICA, VARS2, LY6G5C, CYP21A2, POLR1H, SULT1A2, HLA-DOB, FKRP, CCHCR1, UBASH3A, PPT2, ZNF311, ZPBP2, MTG1, DCLRE1B, TMPRSS3, BTN2A2, RPS18, GSDMB, SPNS1, PRSS16, DXO, TRIM26, TCF19, HLA-F, HLA-E, EEF1AKMT3, HLA-C, SLC26A8, RPS26, MICB, IL2RA, C4B, POU5F1, ZKSCAN3, BTN3A2, ZNF391, ABT1, HLA-DRB5, HLA-DQB1, PGAP3, RNF5, TAP2, PSORS1C2, SLC17A3, C4A

Column: Table_8.xlsx-Stomach-Unnamed_1
Caption: Click here for additional data file
Genes (116): BTN3A2, PTPN22, RPS26, RNF5, POU5F1, SH2B1, HLA-DQB2, PABPC4, FLOT1, TUFM, WHR1, PNPO, LY6G5B, ITGB7, WDR46, TRIM38, TRPV4, ABCF1, ITPR3, MICB, ZKSCAN3, PSORS1C1, APOM, CCDC88B, ZSCAN26, HLA-DOB, CTSH, ZSCAN23, HLA-DQA1, BAK1, SPRN, UBASH3A, ZNF165, RPS18, HLA-DRB5, PGAP3, FUT2, FKRP, ZSCAN31, CCHCR1, HSD17B8, GSDMA, SGF29, PHTF1, H3C10, CYP21A2, SUOX, HLA-F, HLA-DMA, OLFML3, HLA-B, PRKD2, NOTCH2, ALDH2, UQCC2, HLA-DRB1, POLR1H, C4B, HLA-DQA2, AGER, RNF39, TRIM26, BAG6, AP4M1, TRIM31, HLA-DQB1, HMGN4, FHL3, GSDMB, HLA-DPA1, LY6G5C, ZFP57, BTN3A3, TRIM27, CFDP1, MTMR3, BTN3A1, EEF1AKMT3, ATP6V1G2, HLA-A, INPP5B, PSORS1C2, NOTCH4, SCRN2, ZNF311, MICA, SKIC2, BTN2A1, SULT1A2, ATF6B, PFKL, HLA-G, ATP23, VARS2, PPP1R11, M6PR, RASIP1, MDC1, ZNF184, BTN2A2, CLN3, HLA-C, PSMB9, CDK5RAP3, IP6K3, C4A, UTP11, ACAD10, TAP2, ZNF322, DXO, SULT1A1, ZNF391, DHX16, SBK1, SMARCE1
